Paper: PMC6820619
Source: Rummagene, which extracts columns of genes from supplementary tables. Genes are given as human symbols even where the study used another organism, and not in the table's order.

Column: DataSheet_1.xlsx-Table_S1-Table_S1_Primer_sequences_for_quantitative_real-time_PCR
Caption: was calculated with Microsoft Excel 2013. Both forward and reverse primers are listed in **Table S1**  Click here for additional data file
Genes (10): DGAT2 SREBF2 PCNA ABCA1 FOXO1 FSHR AMH CYP11A1 AKT1 STAR

Column: DataSheet_1.xlsx-Table_S5-Table_S5_List_of_the_top_20_up-_and_down-regulated_genes_with_the_absolute_fold_changes_from_GHF5_vs_GP8
Caption: was calculated with Microsoft Excel 2013. Both forward and reverse primers are listed in **Table S1**  Click here for additional data file
Genes (32): CHST4 TMEM125 TRIM63 FABP1 ABCB5 PTPN20 RASD1 P2RY6 ADRA1D PLIN1 SCN4A PGR PKD2L1 SLC35F2 HGFAC SERPIND1 EDN2 KCNK13 STAR CARD10 GDF9 GPR68 DCHS2 NR5A2 INHBA RGCC SLC6A14 APOB COL22A1 CALHM4 LTBP2 RPS6KA2

Column: DataSheet_1.xlsx-Table_S6-Table_S6_List_of_the_top_20_up-_and_down-regulated_genes_with_the_absolute_fold_changes_from_THF5_vs_TP8
Caption: was calculated with Microsoft Excel 2013. Both forward and reverse primers are listed in **Table S1**  Click here for additional data file
Genes (36): EPHX4 RSPO1 COL6A6 WNT9A GRPR JSRP1 KCNE4 ELN RPS6KA2 HOXD9 STEAP1 SMIM5 STAC PTCH2 SACK1H DIO2 NDNF TRIB2 KCNJ12 HPGD ACTG2 CLDN2 CILP2 GFRA2 KIF26B SRPX2 CPM RASSF6 CRHR2 SYT13 NR4A3 AMH EPHA7 SCARA5 IL13RA2 THBS1
